Paper: PMC11253540
Source: Rummagene, which extracts columns of genes from supplementary tables. Genes are given as human symbols even where the study used another organism, and not in the table's order.

Column: main.nxml-Table_1-Abbreviation
Genes (16): PTK2, EGFR, LCK, ROS1, RHOA, MAPK1, HSP90AA1, HRAS, RAC1, HP, FYN, SRC, MCC, GC, HPSE, MID1

Column: main.nxml-Table_3-Gene_symbol; main.nxml-Table_4-Targets; main.nxml-Table_5-Targets
Genes (10): ESR1, AKT1, MAPK1, EGFR, MAPK8, SRC, PIK3R1, HSP90AB1, HSP90AA1, STAT3
